Paper: PMC8278120
Gene lists read by software from the paper's tables and supplementary files (Rummagene). Names were converted to human gene symbols, whatever the organism studied; row order is not kept.

Column: JCMM-25-6558.nxml--Gene_symbol
Caption: Gene‐miRNA analyses were performed with miRWalk **3**  The validated miRNA‐mRNA pairs identified by miRWalk 3.0 databaseACTA1CXCR4STAT1CXCL10CD69CCL5
Genes (6): ACTA1 CCL5 CD69 CXCL10 CXCR4 STAT1

Column: JCMM-25-6558-s007.docx-0-Degree
Caption: The top 25 genes were selected by the 5 classification methods in cytoHubba (Table **S3**)  Table S3  Click here for additional data file
Genes (25): ACTA1 CCL4 CCL5 CD69 CD74 CKM CXCL10 CXCL11 CXCL13 CXCL9 CXCR4 FCGR3A GBP1 HLA-DQB1 HLA-DRB1 HLA-DRB5 MYBPC1 MYH1 MYH2 MYL1 MYL2 STAT1 TNNC1 TNNC2 TTN

Column: JCMM-25-6558-s007.docx-0-Stress
Caption: The top 25 genes were selected by the 5 classification methods in cytoHubba (Table **S3**)  Table S3  Click here for additional data file
Genes (24): ACTA1 CCL4 CCL5 CD69 CD74 CHI3L1 CKM CTSC CXCL10 CXCL13 CXCL9 CXCR4 FCGR3A GBP1 GPNMB HLA-DQB1 HLA-DRB1 HLA-DRB5 LGALS3 MYH2 MYL1 SLAMF8 STAT1 TTN

Column: JCMM-25-6558-s007.docx-0-MNC
Caption: The top 25 genes were selected by the 5 classification methods in cytoHubba (Table **S3**)  Table S3  Click here for additional data file
Genes (24): ACTA1 CCL20 CCL4 CCL5 CD69 CD74 CKM CXCL10 CXCL11 CXCL13 CXCL9 CXCR4 HLA-DQB1 HLA-DRB1 HLA-DRB5 MYBPC1 MYH1 MYH2 MYL1 MYL2 STAT1 TNNC1 TNNC2 TTN

Column: JCMM-25-6558-s007.docx-0-Radiality
Caption: The top 25 genes were selected by the 5 classification methods in cytoHubba (Table **S3**)  Table S3  Click here for additional data file
Genes (24): ACTA1 CCL20 CCL4 CCL5 CD69 CD74 CKM CXCL10 CXCL11 CXCL13 CXCL9 CXCR4 FCGR3A GBP1 GPNMB HLA-DMA HLA-DOA HLA-DQB1 HLA-DRB1 HLA-DRB5 LGALS3 MYH2 SLAMF8 STAT1

Column: JCMM-25-6558-s007.docx-0-Closeness
Caption: The top 25 genes were selected by the 5 classification methods in cytoHubba (Table **S3**)  Table S3  Click here for additional data file
Genes (24): ACTA1 CCL20 CCL4 CCL5 CD69 CD74 CKM CXCL10 CXCL11 CXCL13 CXCL9 CXCR4 FCGR3A GBP1 HLA-DQB1 HLA-DRB1 HLA-DRB5 LGALS3 MYH1 MYH2 MYL1 MYL2 STAT1 TTN
